Paper: PMC12060366
Source: Rummagene, which extracts columns of genes from supplementary tables. Genes are given as human symbols even where the study used another organism, and not in the table's order.

Column: 13287_2025_4351_MOESM4_ESM.xlsx-Sheet1-Gene_name
Genes (498): MATN3 FSTL1 PLAUR RPS27A STC1 IGF1 SERPINB2 TMED2 PRSS23 MET GALNS TNFRSF6B BOLA2 LAMP1 PTX3 TPST1 SDF4 IDS ESM1 MCAM ADM COL3A1 IGFBP2 LAMB2 FSTL3 SPARCL1 GLA ADAM12 CXCL8 MAN2B2 LAMP2 PROS1 C1orf56 KISS1 RCN3 GPC4 FAT1 GATD1 SLIT2 SPOCK1 PGLS SPARC MYOC LRPAP1 C1R PLA2G2D CPM NID1 APOE CTSO CTSA NEGR1 TXNDC12 GALNT5 PDGFC COPS9 B2M DPP4 PLOD1 GOLM2 FAS CPXM1 MEGF10 ATOX1 IGFBP4 NAGPA PDGFRL IGFBP5 CHAD CSNK2B CRTAP COL4A2 RNASE4 RBP3 PAFAH1B3 MFAP4 TNFAIP6 P3H4 ULBP2 FABP5 CCN2 PDIA4 CMC1 MMP3 TCN2 H6PD SGSH COLGALT1 BANF1 ERO1A POGLUT1 TNFRSF19 IL11 POMK RCN1 PXDN GM2A COL2A1 LAMC2 RCN2 HLA-A MT1X CFD S100A4 MIX23 OLFML2A NME3 CST3 SCUBE3 LTBP3 ADISSP LBH TKFC ANG TFPI ADAMTS5 IL33R LGALS3BP FKBP2 C1QTNF5 ISLR FBLN1 CGREF1 APOC3 AGA ADAMTS4 SVEP1 ERP44 CALML5 MT1E FMOD ADAM15 PLOD3 CLU LYPD3 MFGE8 HRG CHRD DCN POFUT1 B3GNT9 TGFBI FJX1 COL6A2 RBX1 ST6GALNAC5 CD99 LAMA2 F9 LIF MGP RPN2 CCBE1 FBLN7 THBS3 MANBA CXCL3 ADAM17 PLBD1 VEGFC NTN4 DCBLD1 QPCT CRELD2 SRI CPA2 LTBP1 SERPINB9 C1S CCN3 REN BCAM PFN2 IGFBP3 SRGN LOX COX6B1 VNN1 PAMR1 CLEC3B PLBD2 MMP2 CCL5 HGF CTSH ACP1 PDGFB SDC2 ERBB2 P4HA2 RNASET2 A2M OLFML2B MATN2 NPTN DDRGK1 CILP2 PRG4 COL5A1 DNASE2 IGFBP6 DKK3 COMP ITGBL1 COX17 ERP29 FKBP14 IAH1 OAF CA12 LAMC1 CTSF MAMDC2 HTRA1 TBCB PGP ELOC SHISA5 GALNT6 CNPY2 B4GALT4 DYNLT3 GAS1 VTN GRN BMP1 PDGFD MFAP5 AGRN CNPY4 CYB5R3 LAMA3 MGAT1 RBP4 SIL1 GNPTG SRPX ACP3 C4B PRKCSH CXCL12 IL7R PDIA6 COA4 TPP1 EPHB4 CRIM1 CXCL1 PHF5A ITGB1 SOD3 BST1 NOTCH2NLB DNAJB11 PLOD2 PRNP TNFRSF12A MXRA7 DCTPP1 DCTD LAMTOR4 PLTP ARSA ITGB5 STC2 B4GAT1 CHI3L1 CXCL6 MANF TXNDC17 MYDGF LOXL1 PCSK5 COL11A2 TXNDC5 SPON2 MMP1 LOXL2 PTGDS IL6 TIMP1 SERPINE2 PDIA5 IGF2 HABP2 NBL1 FBLN2 DCD PTN EFEMP2 VASN PDGFRA FUCA2 GAS6 THBS2 RPS27L ASAH1 CPA4 FUCA1 TM2D3 SBSN SECTM1 VGF TIMM8B LAMA5 P3H2 CNBP PTGFRN C1QTNF6 MT2A SRPX2 TXN C1QTNF3 F10 KITLG MMP10 B3GAT3 SIAE SDC4 KIRREL1 FKBP10 FBLN5 CD59 CTBS EGFR CFB FBN2 IGFBP7 HLA-C MAN2B1 FGF7 NDUFS5 QPRT ERAP1 TGFB2 FAM3C APOD NPTX1 NECTIN2 ADAMTSL1 IFI30 HLA-F COL1A2 PCSK9 LGMN CSF1 ANGPTL4 MST1 POFUT2 GBA1 VEGFA PCBD1 CFH P4HB LTBP4 DNAJC3 HLA-G ABI3BP MFAP2 IGFBP1 NID2 ELN SSC5D THBS4 CFI MDK APP NAGA LAMA4 RARRES1 TGFB1 TIMP2 SUMF2 GPC1 LGALS1 CTSK SEMA3B MGAT4B GOLM1 PSG5 CPNE3 HLA-E SUMF1 TOR1B PLAU COL6A3 PLAT PENK ADAMTS12 FN1 SDC1 LIPA TFPI2 PPP6C TIMM10 CD276 NOMO3 COL18A1 PAPPA EDIL3 PDCD1LG2 CTHRC1 FST CST2 OLFM1 NUCB2 HSPG2 CZIB CD44 IDUA CANT1 EXTL2 CUTA TWSG1 SELENOM CTSB MASP1 COL4A1 SPON1 GREM1 LUM GOLIM4 NPC2 ECM1 CSPG4 P3H1 MMP19 MELTF CTSL CD55 CHPF EMILIN1 CST4 PPIB THSD4 PPT1 THBS1 NAGLU SERPING1 TGOLN2 CCL2 SERPINH1 MSLN CDA RECK GALNT2 ST3GAL1 P3H3 CCN1 VWA1 CTSD CPE WNT5A ROBO1 OLFML3 CNTNAP1 DKK1 BTD SERPINE1 TNFRSF11B ADAMTS7 PLA2G15 FKBP7 OGN GALNT10 PCDH18 CTSZ CNPY3 MESD SELENOF MXRA5 NENF RARRES2 PTK7 THY1 TNC COL5A3 ACP5 TNXB HFE MMP12 LAMA1 CD99L2 MEGF6 LAMB1 LECT2 FGFR1 SEMA3A GGH PPT2 CALU MCCC2 FKBP9 ICAM1 EVA1B COL7A1 EFEMP1 PRDX4
